Paper: PMC4637002
Gene lists read by software from the paper's tables and supplementary files (Rummagene). Names were converted to human gene symbols, whatever the organism studied; row order is not kept.

Column: 10532_2015_Article_9747.nxml--Code
Caption: Seven ionic liquids of different chemical structures were tested. Three of them were **1**  Chemical names, codes and molecular weights of ionic liquids testedIL1IL2IL3IL4IL5IL6IL7
Genes (7): IL1A, IL2, IL3, IL4, IL5, IL6, IL7
